Paper: PMC3101302
Source: Rummagene, which extracts columns of genes from supplementary tables. Genes are given as human symbols even where the study used another organism, and not in the table's order.

Column: v1.xml-Table_1-Gene_Name_Alternative_Name_s
Genes (13): NEIL1, XRCC1, UNG, PCNA, FEN1, NEIL3, LIG1, SMUG1, OGG1, TDP1, LIG3, NEIL2, TDG

Column: v1.xml-Table_2-Gene
Genes (5): UNG, APTX, TDP1, MUTYH, PNKP

Column: v1.xml-Table_3-Gene
Genes (19): APTX, SMUG1, LIG3, LIG1, TDG, XRCC1, MPG, PCNA, TDP1, APEX1, UNG, NEIL2, PNKP, MUTYH, NEIL3, OGG1, FEN1, NTHL1, NEIL1
